Paper: PMC6478805
Gene lists read by software from the paper's tables and supplementary files (Rummagene). Names were converted to human gene symbols, whatever the organism studied; row order is not kept.

Column: Table_5.XLSX-Tabelle1-Unnamed_10
Caption: were associated with 44 metabolites and 69 metabolite-correlated transcripts, representing 176 mQTL and eQTL (**Supplementary Table S5**)  Click here for additional data file
Genes (47): ALDH5A1, ANXA5, ANXA6, ARHGEF10L, ASTE1, ATG7, BPNT1, CXCL11, CYP1B1, DCPH1, DISP3, DPYS, EPRS1, FBXO6, FNDC1, FRRS1, GALP, GET4, GTF2B, IGFBP3, INPP4A, LMAN2L, LYPLAL1, MASP2, METTL27, MFHAS1, MICAL3, NSUN3, POLDIP3, PRODH2, PROM1, PSD3, PYROXD2, RAB13, RBBP9, SELENOF, SIRPA, SLIRP, SORBS2, ST3GAL1, STAB2, TLCD4, TLR5, TMTC2, UROS, VAPB, ZNF473

Column: Table_3.XLSX-Tabelle1-Unnamed_9
Caption: < 1.1 × 10-9. This covered 47 metabolites and 1099 annotated transcripts (1449 probesets). **Supplementary Table S3**  Click here for additional data file
Genes (448): A2M, AASS, ABCG8, ACACA, ACADS, ACOX2, ACSS2, ADAMTSL4, ADAP2, ADK, ADORA3, AHSA1, ALDH18A1, ALDH1A1, ALDH1B1, ALDH4A1, ANK3, ANKRD13C, ANKS4B, ANO10, ANTXR2, AP1M1, APCDD1, APOA4, APOA5, AR, ARFGAP3, ARG1, ARG2, ARHGEF26, ARID1A, ASAP2, ASCL1, ASCL3, ASPN, ATIC, ATP11A, ATP23, ATXN7L1, B3GALT5, BAG3, BCL2L11, BCL2L13, BCL6B, BCL9, BHLHE41, BHMT, BIN1, BLOC1S5, BRD4, BSDC1, BSPH1, BST1, BTC, CABYR, CANX, CBX7, CCDC28A, CCNI, CCNJ, CD3D, CD53, CD58, CD74, CD83, CD86, CDC14A, CDK18, CDK2AP1, CDK5RAP2, CDR2, CDV3, CFDP1, CHD1L, CHPT1, CHSY1, CIT, CKS2, CLDN1, CLMN, CLNS1A, COL1A2, COL3A1, COMMD1, CRKL, CRY1, CS, CTIF, CYBB, CYP1A1, CYP2E1, DAPK1, DDAH1, DDX60, DEPDC5, DIO2, DLC1, DLG5, DMD, DNAJB9, DNAJC3, DPF3, DPYS, DZANK1, EBP, EDEM1, EFEMP1, EGFR, EIF3F, EIF4E3, ELF4, ELOVL2, ELOVL5, ELOVL7, ENO4, ENPP1, EPAS1, EPB41, EPB41L2, EPB42, ETNPPL, FABP1, FAM120B, FAM8A1, FAP, FASN, FBP1, FBXL20, FDFT1, FICD, FMO1, FN1, FNDC3A, FOXRED2, FRMD4B, FST, FUT1, FZD1, FZD4, G6PC1, GABARAPL2, GAS1, GATC, GCLC, GGA2, GGT1, GLDC, GLRX5, GLS2, GLT8D1, GMFG, GNMT, GPAT4, GPBP1L1, GPLD1, GPNMB, GPT2, GTF2A2, GUCY1A1, GYS2, HAL, HAO2, HDAC4, HERC3, HERPUD2, HGD, HIVEP2, HJV, HMOX1, HNRNPAB, HSD3B1, IDI1, IFFO2, IFIT1, IGF1, IGF2, IL1RN, IL22RA1, ING1, INPP1, ISCA2, ITGA5, ITM2B, ITPKA, JCHAIN, JMJD6, JOSD1, KALRN, KBTBD7, KCNJ8, KCNQ5, KDELR2, KDELR3, KDM6A, KHNYN, KLF9, KYAT1, LAMB1, LEPR, LIPC, LMX1B, LNX2, LPAR4, LPP, LRCH1, LRRC28, LYN, LYSMD1, M6PR, MAL2, MAML1, MAN1C1, MAP3K13, MAPK1IP1L, MB21D2, MBNL2, MBP, MDFIC, MEAK7, MED28, MEIS1, MGLL, MGST1, MLH1, MLXIPL, MMD, MNAT1, MOCS1, MOCS2, MPLKIP, MRPL18, MSMO1, MSN, MT2A, MTMR4, MTMR7, MTR, MYC, MYOF, NAA30, NADK2, NAPB, NBR1, NCF2, NDFIP1, NDFIP2, NFIB, NGEF, NID1, NIT1, NLRX1, NMRAL1, NOS1AP, NPC1L1, NPR3, NRP1, NUCKS1, NUP98, NXT2, OAT, OSTF1, PAH, PALM2AKAP2, PARD3B, PARM1, PCBP1, PCBP4, PCDH7, PCK2, PCSK5, PDE12, PEBP1, PER3, PFKFB1, PGAM1, PGM2, PIM3, PITRM1, PKLR, PLBD2, PLEK2, PLIN1, PLIN2, PLPP3, PLXNC1, PMM1, PMPCA, POFUT4, POLR1C, POLR1D, PPARGC1A, PPIA, PPP1R21, PPP1R3C, PPP1R7, PPP1R9B, PPP2CB, PRDX4, PRKCB, PRNP, PRRT2, PSAT1, PSEN2, PSMG3, PTGR1, PTMA, PTPN13, PTPN21, PYGO1, PYY, RAB10, RAB30, RABGAP1, RADIL, RAI14, RAP2B, RBM15B, RBMX, RFK, RFX7, RGS1, RHOB, RHOBTB1, RHOQ, RIGI, RNF130, RNF149, RNF152, ROBO1, RPL14, RPL19, RPL27, RPL28, RPS25, RPS27L, RPS6, RTN3, SAMD4A, SAR1B, SASS6, SAT2, SC5D, SCD, SDF2L1, SDHB, SDS, SDSL, SEC14L2, SEC16B, SEC23B, SELENOS, SESN2, SH2D3C, SHANK2, SHROOM1, SIDT1, SIGLEC5, SIK1, SIRT4, SLC16A12, SLC17A4, SLC25A25, SLC38A1, SLC68A1, SLC6A12, SLC71A1, SLC7A2, SLCO2A1, SMAP2, SMLR1, SOCS1, SOCS2, SORT1, SOX9, SPRY3, SPTLC2, SREBF1, STARD4, STAT3, STEAP4, STK24, SULT2A1, SYBU, SYNPO2, SZRD1, TAF5L, TANC1, TF, THBS1, TICAM2, TLR3, TLR5, TM6SF1, TMCC1, TMEM170B, TMEM181, TMEM184A, TMEM209, TMEM248, TMEM43, TMSB4X, TNFAIP2, TNFRSF1B, TNRC6B, TP53INP1, TP53INP2, TPST1, TRHDE, TRIM15, TRIM38, TRIM9, TRPM3, TRPM6, TRRAP, TSKU, TTC38, TTC39C, TTPAL, TYMS, U2AF2, UBA3, UBB, UBE2D2, UGDH, ULK1, UQCC1, USF1, USP38, USP9X, VCAM1, VCAN, VGLL4, VIM, VLDLR, WDR97, WDSUB1, YWHAG, YY1, ZC3H12C, ZC3H6, ZC3HAV1, ZNF219, ZNF480, ZNF572, ZNF652, ZNF684, ZNF706, ZNF713
